Paper: PMC8813231
Source: Rummagene, which extracts columns of genes from supplementary tables. Genes are given as human symbols even where the study used another organism, and not in the table's order.

Column: 9940566.f1.docx-0-Biomarkers
Caption: Table S1: biomarkers used in external validation. Figure S1: external validation of key characters. (A) Overview of 60 biomarkers brought into external validation using String database; (B) in UALCAN, SDC2 was differently expressed in various cancers; (C, D, E) SDC2 was significantly associated with overall survival (OS) of patients with MESO in GEPIA (C), UCSC (D), and ProgGeneV2 (E); (F, G, H) TCF7L1 was significantly associated with OS in GEPIA (F), UCSC (G), and ProgGeneV2 (H); (I, J, K) POLR3D was significantly correlated with OS of MESO in GEPIA (I), UCSC (J), and UALCAN (K). Figure S2: results of immune cell markers. Plasma cell marker CD38 was significantly associated with OS in in UCSC (A) and GEPIA (B) and was correlated with distant metastasis in LinkedOmics (C). CD1A, cell marker of dendritic cells, DCs, and iDCs, was correlated with OS in UCSC (D) and UALCAN (E). Figure S3: validation of pathway biomarkers in MESO patients using the GEPIA database. In GEPIA, CYP3A4 (A), ACAT2 (B), CYP27A1 (C), PLB1 (D), DPYS (E), GAD1 (F), LTC4S (G), PTGS1 (H), BCKDHB (I), ACTG1 (J), and ACTN1 (K) were associated with OS on tissue level in GEPIA. Figure S4: results of external validation using ProgGeneV2. HMGCL (A), ACAT2(B), CYP27A1 (C), PLB1 (D), GAD1 (E), LTC4S (F), PTGS1 (G), BCKDHA (H), ACTG1 (I), and ACTN1 (J) were significantly associated with OS of MESO patients. Figure S5: external validation results using UALCAN. In UALCAN, CYP3A4 (A), ACAT2 (B), CYP27A1 (C), PLB1 (D), DPYS (E), GAD1 (F), BCAT1 (G), ACTG1 (H), and ACTN1 (I) were correlated with OS significantly. Figure S6: results of external validation using LinkedOmics. (A) Summary of genes positively associated with OS in MESO; (B) summary of genes negatively associated with OS in MESO; (C) evaluation of the correlation between genes and OS; (D, E, F) in LinkedOmics, HMGCL (D) and LTC4S (E) and BCKDHB (F) were significantly associated with OS; (G) HMGCL was significantly associated with distant metastasis; (H) ACTN1 was significantly associated with distant metastasis. Figure S7: results of external validation using the UCSC Xena database. In UCSC, CYP3A4 (A), HMGCL (B), ACAT2 (C), CYP27A1 (D), PLB1 (E), DPYS (F), LTC4S (G), PTGS1 (H), and ACTN1 (I) were significantly associated with OS of MESO patients. Figure S8: (A) gene modification information of key factors derived from cBioPortal database; (B) expression level of key genes in pleura based on data from the CCLE database  Click here for additional data file
Genes (14): ALOX5, BCAT1, CD38, CD83, CYP3A4, CD163, HMGCL, RCOR1, CYP8B1, NDP, PLA2G4B, SDC2, DPYD, ACTB

Column: 9940566.f1.docx-0-Biomarkers_1
Genes (13): CD19, TCF7L1, ITGAX, MRC1, LTC4S, CYP2C9, PLAAT3, NDP, CYP27A1, HMGCS1, BCAT2, ACTG1, DPYS

Column: 9940566.f1.docx-0-Biomarkers_2
Genes (12): PTGS1, UGT1A9, POLR3D, AKR1D1, HMGCS2, ACTN1, NCAM1, PLA2G4E, UPB1, BCKDHA, CCL18, NDP

Column: 9940566.f1.docx-0-Biomarkers_3
Genes (11): CD209, NR2F2, PTGS2, UGT2B7, ACAT1, GAD1, NDP, SLC27A5, BCKDHB, APC, PLB1

Column: 9940566.f1.docx-0-Biomarkers_4
Genes (10): DBT, CLEC4C, GAD2, RHOA, CYP1A2, NDP, ALOX5AP, ACAT2, PLA2G4F, HSD3B7
